Paper: PMC11240551
Gene lists read by software from the paper's tables and supplementary files (Rummagene). Names were converted to human gene symbols, whatever the organism studied; row order is not kept.

Column: animals-14-01932.nxml-Table_2-Gene
Genes (24): ACTB, CASP3, CAT, CDH1, CLDN1, GAPDH, GPX1, GPX3, GSTT1, HIF1A, HMOX1, HSF1, HSF2, HSP90AA1, LOX, MUC2, MYB, OCLN, PRDX1, SOD1, SOD2, TBP, TXN, TXN2

Column: animals-14-01932.nxml-Table_5-Gene
Genes (7): CLDN1, GPX3, HSF2, LOX, MUC2, SOD2, TXN
